Paper: PMC7767999
Source: Rummagene, which extracts columns of genes from supplementary tables. Genes are given as human symbols even where the study used another organism, and not in the table's order.

Column: Data_Sheet_8.XLSX-Supplementary_table_8_the_expre-symbol
Caption: Expressions of core Amde genes in atherosclerostic samples of Gse40231  Click here for additional data file
Genes (24): LSM4, MUC4, MYO1B, PARD3B, PARP15, PDGFD, PLAC9, PRDM1, PXT1, RASGRF2, RNF212, SLC22A8, SLITRK6, SNRNP48, STAU1, TBCK, THEM4, TMEM220, TOM1L1, UBR1, UNC45A, UTS2, WIZ, YPEL4

Column: Data_Sheet_9.XLSX-CpG_sites-gene
Caption: Information on the aberrantly methylated CpG sites of the eight signature aberrantly methylated–differentially expressed genes  Click here for additional data file
Genes (8): LSM4, MRPL45, PARP15, PDGFD, SERGEF, STAU1, UBR1, WIZ

Column: Data_Sheet_6.XLSX-Sheet1-symbol
Caption: Core aberrantly methylated–differentially expressed genes and their information of the node degree through a co-expression network analysis  Click here for additional data file
Genes (36): JRK, KLK4, LSM4, MRPL45, MUC4, MYO1B, PARD3B, PARP15, PDGFD, PHF12, PLAC9, PRDM1, PXT1, RASGRF2, REPIN1, RNF212, SEMA3B, SERGEF, SLC22A8, SLITRK6, SNRNP48, SPON1, STAU1, TBCK, TBX4, THEM4, TMEM220, TOM1L1, UBR1, UNC45A, UTS2, VPS18, WIZ, YPEL4, ZNF44, ZNF718

Column: Data_Sheet_5.XLSX-Sheet1-symbol
Caption: Aberrantly methylated–differentially expressed (Amde) genes (including eight Amde lncRnas and 1,569 Amde mRnas)  Click here for additional data file
Genes (1562): ABCA8, ABCA9, ABCC10, ABCD4, ABHD10, ABHD2, ABHD5, ABHD6, ABHD8, ABI1, ABLIM1, ABTB2, ABTB3, ACACA, ACADSB, ACAP2, ACCS, ACOT11, ACRV1, ACSL1, ACSM3, ACTL9, ACVRL1, ADA2, ADAM10, ADAM12, ADAM32, ADAMTS1, ADAMTS14, ADAMTS6, ADAP1, ADARB1, ADARB2, ADCY7, ADD3, ADRA1D, AEBP1, AGAP1, AGAP2, AGAP3, AGBL3, AGFG2, AGPAT1, AGPAT2, AGPAT4, AGPAT5, AGR3, AGRN, AGXT2, AHCYL2, AHRR, AIF1, AKAP1, AKIRIN1, ALDH1A2, ALDH3B2, ALDH8A1, ALOX5, ALPK3, AMFR, AMOTL2, AMPD2, AMPH, ANGPT1, ANGPT2, ANK3, ANKFN1, ANKRD11, ANKRD29, ANKS1B, ANO1, ANO10, ANO8, ANO9, ANTXR2, AOC3, AP1S1, AP2A2, APBB1, APBB1IP, APBB2, APCDD1L, APLP2, APOA1, APOL1, ARAP2, ARB2A, ARHGAP10, ARHGAP15, ARHGAP26, ARHGAP45, ARHGEF10, ARHGEF11, ARHGEF7, ARID1A, ARID5A, ARK2C, ARL11, ARL13B, ARL15, ARL4C, ARMC2, ARMC9, ARRDC1, ARSB, ARSJ, ASB13, ASB2, ASB4, ASPNAT, ASPSCR1, ASXL2, ASZ1, ATF6B, ATG2B, ATG5, ATL2, ATN1, ATOH8, ATP10A, ATP10D, ATP2A3, ATP2B2, ATP5F1A, ATP6V1H, ATP8A2, ATP8B2, ATXN7L1, AUTS2, AVIL, AZU1, B2M, B3GNT3, B4GALNT3, B4GALNT4, B4GALT3, B9D1, BAALC, BAAT, BABAM2, BACH1, BAIAP2, BAIAP2L1, BAIAP2L2, BAZ1B, BBC3, BCAM, BCAS3, BCHE, BCL11B, BCL3, BCL6, BCL9L, BDNF, BEND4, BEST1, BEST3, BID, BIRC5, BLTP1, BMP4, BNIP3L, BOLA3, BOP1, BRDT, BSDC1, BSN, BTBD16, BTBD18, BTN3A3, C10orf53, C19orf44, C1QC, C1QL1, C20orf141, C20orf202, C2orf15, C2orf81, C9, CA8, CABCOCO1, CACHD1, CACNA1B, CACNA1G, CACNA2D4, CACNB1, CACNG6, CACNG8, CACYBP, CADPS2, CALHM5, CAMK1, CAMK1D, CAMKK2, CAND2, CAPN14, CAPN2, CARD14, CARS1, CASP4, CASP8, CBFA2T2, CBLC, CCDC127, CCDC13, CCDC144A, CCDC148, CCDC17, CCDC40, CCDC57, CCDC60, CCDC81, CCDC83, CCDC85C, CCDC88A, CCDC88B, CCDC97, CCL5, CCN6, CCNK, CCNT1, CCNY, CCR10, CCS, CD101, CD244, CD2BP2, CD47, CD52, CD53, CD6, CD69, CD80, CD82, CD83, CD84, CD93, CDC34, CDC42BPA, CDC42BPB, CDC42EP4, CDC5L, CDH1, CDK14, CDK6, CDKL2, CDKN1C, CDKN2D, CDON, CDT1, CDX1, CDYL, CDYL2, CENPB, CEP170, CEP250, CEP68, CEP97, CER1, CFAP410, CFAP418, CFAP90, CGNL1, CHCHD4, CHCT1, CHD1L, CHD5, CHD6, CHD7, CHDH, CHLSN, CHN2, CHRNA4, CHRNG, CHST15, CHST4, CIB1, CIITA, CIMIP6, CIROZ, CITED4, CLDN6, CLDN9, CLEC3A, CLIC3, CLIC5, CLIP1, CLTB, CLXN, CLYBL, CMIP, CMTM5, CNOT12, CNTN3, CNTN6, COL11A1, COL12A1, COL13A1, COL1A1, COL1A2, COL22A1, COL4A1, COL5A3, COPZ2, COQ3, CORO2A, COX4I2, COX6B2, CP, CPLX2, CPT1A, CPXM2, CR1L, CREB3L2, CREBBP, CREM, CRTAM, CRTAP, CRTC1, CRYGN, CSF3R, CSGALNACT1, CSGALNACT2, CSPG4, CTBP1, CTNNA1, CTNNB1, CTSS, CTTN, CTTNBP2, CUEDC1, CUL9, CXXC5, CYFIP2, CYGB, CYP26B1, CYP2W1, CYP46A1, CYRIB, CYTH2, CYTH3, CYTIP, CYYR1, DAB1, DAOA, DAPP1, DAZAP2, DCAF10, DCHS1, DCLK1, DCP1B, DCTN1, DCUN1D4, DDHD2, DDO, DDX24, DDX43, DEDD, DEGS1, DELE1, DENND1B, DENND2A, DENND3, DGCR2, DGKB, DHRS12, DHRS7B, DIABLO, DIO3, DIP2A, DIP2C, DIPK1A, DISC1, DIXDC1, DLG5, DLGAP4, DLL1, DMPK, DNAAF9, DNAH1, DNAH11, DNAH6, DNAI7, DNAJA4, DNAJB5, DNAJB6, DNAJC11, DNAJC15, DNALI1, DNM1, DNPEP, DOCK2, DOCK9, DOK2, DPEP1, DPEP2, DPF3, DPPA4, DPYS, DPYSL5, DQX1, DRD2, DSP, DST, DSTN, DTNA, DTNBP1, DTX3, DUOX1, DUSP28, DYNC1H1, DYSF, E2F4, EBF2, ECHDC2, EEF1G, EEFSEC, EFNA5, EFNB2, EGLN1, EHD1, EHD3, EIF2AK3, EIF3L, EIF4G3, EIF5A2, EIPR1, ELAPOR1, ELF1, ELOVL5, EME1, EML2, EML6, EN1, ENOX1, ENPEP, ENTHD1, EPB41L1, EPB41L3, EPB41L4A, EPHB3, EPHX1, EPS8L1, EPSTI1, EPX, ERCC5, ERCC6, ERG, ERMAP, ERN1, ESAM, ESPN, ESS2, ETNK2, ETS1, ETV1, EVL, EXOC2, EXOC3L2, EXTL3, EYA4, FABP3, FABP7, FAH, FAM107B, FAM110A, FAM110B, FAM111A, FAM111B, FAM131A, FAM135B, FAM167B, FAM168B, FAM174B, FAM181B, FAM20C, FAM53B, FAM81B, FANCE, FARP1, FASTK, FAT3, FBLN1, FBLN2, FBN1, FBRSL1, FBXL14, FBXL18, FBXO2, FBXO21, FBXO27, FBXO3, FBXO36, FBXO40, FBXW10, FBXW8, FGD3, FGF1, FGF12, FGF14, FGF19, FHAD1, FHL3, FIBCD1, FILIP1, FLI1, FNDC1, FNDC3B, FNIP1, FNIP2, FOXJ1, FOXK1, FOXO3, FOXP1, FOXP2, FOXS1, FRAS1, FRY, FSCN1, FYB2, FYN, FZD10, FZD5, FZD6, GABBR1, GABRA5, GALK2, GALNT10, GALNT12, GALNT2, GALNT5, GALNT9, GALR1, GAN, GATAD2B, GBGT1, GBX2, GDF7, GDNF, GDPD5, GEMIN7, GFAP, GGA2, GIGYF2, GIMAP1, GJB2, GJB3, GLI2, GLIPR1, GLP2R, GLYR1, GNA12, GNAZ, GNG12, GNG3, GOLGA3, GPD1, GPHA2, GPIHBP1, GPR132, GPR161, GPR20, GPR25, GPR75, GPSM1, GPSM3, GPX5, GRAMD2A, GRAMD4, GRB10, GREM2, GRID1, GRIK2, GRIK5, GRK2, GRK4, GRK6, GRK7, GRM3, GSDMD, GSTA3, GSTO2, GTF2A1L, GTF2E1, GTF2H1, GXYLT2, H1-1, H2AC16, HAGH, HAL, HAVCR2, HCRTR1, HDAC4, HDAC9, HDLBP, HECW2, HEG1, HEMK1, HEPACAM, HEXIM2, HEY2, HGSNAT, HHEX, HIBADH, HIF3A, HIGD1B, HJV, HKDC1, HLA-DOA, HLA-E, HLX, HM13, HMGA2, HMGB1, HMGCS1, HMHB1, HOMER3, HOOK2, HOXB2, HOXB3, HOXB8, HOXC4, HOXD13, HOXD8, HPCAL1, HPCAL4, HPF1, HPS4, HPSE2, HPX, HS3ST1, HS3ST4, HS6ST1, HSD17B2, HSPB9, HTR2A, HTR3B, HYAL2, IAH1, ICAM1, ID3, IER5, IFFO1, IFITM1, IFNGR1, IFRD1, IFT56, IGF1, IGF1R, IGF2BP1, IGF2R, IGFBP4, IGFBP5, IGFL2, IGSF10, IGSF21, IHO1, IL10, IL17B, IL17RC, IL18BP, IL1RN, IL34, IL5RA, IL6ST, IL7, INHBA, INHBB, INHBE, INO80, INPP4A, INPP5B, INPP5D, INPP5F, INPP5K, INPPL1, INSYN1, INTS15, IPCEF1, IPO5, IPO9, IQCN, IQGAP1, IQGAP2, IQSEC1, IQSEC3, IRAG1, IRAG2, IRAK2, IRF7, ISG20, ITCH, ITGA2B, ITGA3, ITGBL1, ITIH4, ITPKC, ITPR2, ITPRIPL1, ITSN2, JAK1, JAK3, JAKMIP3, JAZF1, JMJD1C, JMJD6, JPH1, JPH2, JRK, KANK1, KATNIP, KCMF1, KCNAB1, KCNAB2, KCNIP3, KCNJ12, KCNJ5, KCNK3, KCNK4, KCNMA1, KCNN4, KCNQ1, KCNQ2, KCNQ4, KCTD11, KCTD12, KCTD2, KCTD5, KDM4B, KDM4C, KHDRBS1, KIAA0586, KIAA1671, KIF13A, KIF13B, KIF19, KIF1B, KIF2A, KIF3B, KITLG, KL, KLC2, KLF7, KLHDC8B, KLHL1, KLHL21, KLHL35, KLK4, KPNB1, KPTN, KRT4, KRT81, KRTAP2-1, KSR1, LAMB2, LAPTM4A, LARP1, LCK, LDAF1, LDHA, LEAP2, LEF1, LEPR, LGR4, LHFPL6, LIFR, LILRB4, LIMCH1, LIMD1, LIMK2, LIMS1, LIPG, LLGL1, LLGL2, LMCD1, LMNB2, LMO7, LMTK1, LONRF2, LOXHD1, LPAR3, LPIN1, LPP, LRBA, LRCH3, LRFN5, LRIT1, LRRC17, LRRC4B, LRRC8C, LRRFIP1, LRRK1, LRRN1, LRRN2, LSM14B, LSM2, LSM4, LSP1, LTB4R, LTB4R2, LTBP3, LTBP4, LYNX1, LYST, LZTS2, MACIR, MAD1L1, MADD, MAEA, MAGI3, MAMDC2, MAML3, MAN1A1, MAN1B1, MAN2A2, MAP2K6, MAP3K11, MAP3K5, MAP9, MAPDA, MAPK10, MAPK15, MAPK1IP1L, MAPK3, MAPRE2, MARK3, MARVELD1, MBD3, MBOAT7, MC4R, MCAM, MCM2, MCM7, MCTP2, MDM2, MECOM, MED1, MED16, MED24, MED31, MEF2D, MEOX1, METTL5, METTL9, MEX3A, MFGE8, MFN2, MFSD11, MGAT3, MGAT4B, MGAT5, MIB1, MICAL2, MIPEP, MKLN1, MLC1, MMP7, MOG, MORN1, MPO, MRAP2, MRM3, MRPL45, MRPL47, MRPL58, MRPS6, MRTFB, MSH3, MSRB3, MST1R, MTCH2, MUC4, MUC5B, MUC7, MXD3, MYH11, MYH14, MYH7, MYH7B, MYL10, MYO10, MYO15A, MYO1B, MYO1C, MYO1D, MYO3A, MYO7A, MYOF, MYOM3, MYOZ1, MYOZ2, MYRIP, MYT1L, N4BP3, NAALAD2, NADK, NAV1, NAV2, NAXE, NCALD, NCDN, NCKAP5, NCOR2, NECAB1, NECTIN1, NECTIN4, NEDD9, NEIL1, NEIL2, NEK5, NEK7, NFATC1, NFIX, NGEF, NHSL1, NHSL3, NIN, NIPAL2, NISCH, NKAIN3, NKD1, NKD2, NLGN2, NLK, NLRP3, NMNAT1, NOD1, NOL4, NOP14, NOS3, NOTUM, NRG3, NRXN1, NSD3, NSF, NSL1, NSMCE2, NTM, NTN4, NTRK2, NUB1, NUBPL, NUDT1, NUDT14, NUP133, NXN, NXPH2, ODAM, OGG1, OLFML2B, ORMDL3, OSBPL3, OSBPL7, OSCP1, OSGIN1, OVOL2, P2RY14, P4HTM, PACC1, PACRG, PADI2, PAK1, PALM, PANK4, PANX2, PAOX, PAPPA2, PAQR6, PARD3, PARD3B, PARP15, PARVA, PARVG, PATL1, PAWR, PAX3, PBX2, PCDHB16, PCNX2, PCSK7, PDE11A, PDE4DIP, PDE7B, PDE8A, PDE8B, PDGFB, PDGFC, PDGFD, PDHX, PDPN, PDZK1IP1, PDZRN3, PEA15, PEDS1, PELI3, PER1, PEX5L, PFDN1, PFKFB2, PGAP1, PGR, PHETA1, PHF11, PHF12, PHGDH, PHLDB2, PI15, PI16, PIERCE1, PIGZ, PIK3CB, PIK3CG, PIK3IP1, PIK3R1, PIM1, PIP4K2A, PIP5K1A, PITPNM3, PKIG, PLA2G5, PLAC9, PLCE1, PLCH1, PLEK2, PLEKHA6, PLEKHG3, PLEKHG4, PLEKHG4B, PLEKHH3, PLXNA2, PLXNB1, PLXNC1, PLXND1, PMM2, PNKD, PNLDC1, POFUT2, POPDC2, POU2F2, POU6F1, PPFIBP1, PPM1L, PPP1R10, PPP1R12C, PPP1R3C, PPP2R2B, PPP2R2D, PPP2R3C, PPP2R5A, PRDM1, PRDM10, PRDM16, PRDX2, PREPL, PRKAA1, PRKCA, PRKD1, PRLR, PRMT7, PROX1, PRPF40A, PRRT3, PRSS3, PSD3, PSEN2, PSIP1, PSKH1, PSMA7, PSMD5, PSMG3, PTDSS2, PTGDS, PTGER3, PTGIR, PTHLH, PTK6, PTP4A3, PTPRK, PTPRO, PTPRT, PWWP2A, PXDN, PXK, PXMP4, PXN, PXT1, PYGM, QTMAN, QTRT1, R3HCC1, R3HDML, RAB15, RAB20, RAB25, RAB27A, RAB34, RAB35, RAB36, RAB37, RAB3GAP1, RAB8A, RAF1, RALGDS, RAP1GAP, RAP1GAP2, RAPGEF1, RAPGEF4, RARA, RASA3, RASGRF1, RASGRF2, RASL12, RASSF2, RBM12, RBM20, RBM47, RBMS1, RBMS3, RBP7, RCAN1, REC8, REPIN1, RER1, REV1, RFTN1, RFX4, RGMA, RGMB, RGS14, RGS3, RGS6, RHBDD1, RHBDF1, RHEB, RHOB, RHOBTB2, RHOBTB3, RHOJ, RIMBP2, RIMS1, RIMS3, RIN1, RIOK1, RIOX2, RIPK2, RIPOR3, RIT1, RMI1, RMND5B, RNF112, RNF130, RNF145, RNF149, RNF166, RNF170, RNF180, RNF2, RNF207, RNF212, RNF217, RNF40, RNF43, RNF44, ROR1, RPA1, RPH3AL, RPRM, RPS23, RRAD, RRP12, RSPO3, RUNDC3B, S1PR2, S1PR3, SACK1A, SAMD12, SAMD14, SAMD3, SCAMP2, SCARA3, SCARF1, SCD5, SCFD2, SCG5, SCRN1, SCUBE1, SCYL1, SDC2, SDF2, SDK1, SEC14L1, SEC14L4, SEC16B, SECTM1, SELENOO, SEMA3B, SEMA3F, SEMA4B, SEMA4D, SENP6, SERGEF, SERINC2, SERPINB1, SERPINB6, SERPINE1, SFN, SGCA, SGPP2, SH3D19, SH3PXD2B, SH3RF2, SH3RF3, SHANK3, SHB, SHBG, SHISA5, SHISAL1, SHROOM3, SIDT2, SIGMAR1, SIK3, SIN3B, SIX5, SKIL, SLAMF1, SLAMF7, SLAMF9, SLBP, SLC11A1, SLC11A2, SLC12A8, SLC15A4, SLC16A9, SLC17A9, SLC19A3, SLC1A4, SLC1A7, SLC22A11, SLC22A2, SLC22A8, SLC23A1, SLC23A2, SLC25A1, SLC25A23, SLC25A37, SLC26A1, SLC2A13, SLC2A6, SLC35H1, SLC38A1, SLC38A2, SLC39A11, SLC39A13, SLC43A3, SLC45A3, SLC46A1, SLC4A2, SLC4A4, SLC4A9, SLC6A5, SLC75A1, SLC8A1, SLC9A1, SLC9A2, SLCO4A1, SLIT2, SLITRK5, SLITRK6, SMAD1, SMAD6, SMARCA2, SMOC2, SMTNL2, SMYD3, SNAI2, SNAPIN, SNRNP48, SNRPE, SNTG1, SNTG2, SNX20, SNX5, SORBS1, SORCS2, SORL1, SOX11, SOX18, SOX6, SOX8, SPAG16, SPATC1, SPATS2, SPHK2, SPI1, SPINT2, SPN, SPNS3, SPOCD1, SPON1, SPOP, SPRED1, SPRED2, SPRYD3, SPSB4, SPTBN1, SPTBN2, SPTLC3, SRCIN1, SRRM3, SSTR1, SSTR3, ST3GAL3, STAC2, STARD10, STARD13, STAT5A, STAU1, STK10, STK32C, STMN1, STN1, STOX1, STRN3, STX18, STX2, STXBP5, SULT1C4, SULT4A1, SUPT3H, SUSD3, SYCN, SYNRG, SYPL2, SYT17, SYTL1, TAF8, TAFA1, TAFA5, TAP2, TBC1D14, TBC1D16, TBC1D9B, TBCD, TBCK, TBX1, TBX15, TBX3, TBX4, TBX5, TC2N, TCEA2, TCF25, TCF7L2, TDRD9, TELO2, TENT4B, TESK2, TESMIN, TET1, TEX15, TEX2, TFDP1, TFEB, TGFA, TGFBR1, TGFBRAP1, TGIF1, THAP3, THBS1, THBS2, THEM4, THNSL2, THRA, THSD4, TIAM2, TIE1, TJAP1, TJP1, TJP2, TLE4, TLNRD1, TLR6, TM6SF1, TMC6, TMC8, TMEM108, TMEM120B, TMEM130, TMEM131L, TMEM132A, TMEM145, TMEM220, TMEM33, TMEM45A, TMEM50A, TMEM72, TMEM8B, TMEM91, TMOD3, TMPRSS13, TNF, TNFRSF1B, TNRC6B, TNS3, TOLLIP, TOM1L1, TOMM5, TOP3B, TOX4, TP53BP2, TP53I13, TP53I3, TP63, TPCN2, TPM2, TPM3, TPST2, TRAF6, TRAPPC9, TREM1, TRIM14, TRIM27, TRIM35, TRIM36, TRIM40, TRIM62, TRIM69, TRIM71, TRIOBP, TRPC4, TRPC4AP, TRPC7, TRPM3, TRPM4, TSBP1, TSPAN14, TSPAN5, TSPAN9, TSPO2, TSPOAP1, TSSK2, TSSK6, TTC22, TTC28, TTC3, TTC38, TTC39C, TTPA, TTYH1, TUBGCP3, TULP4, TUT7, TWIST1, TWSG1, TYW3, UACA, UBAP2, UBASH3B, UBE2E3, UBE2I, UBE2J2, UBE2L6, UBE2N, UBE3B, UBR1, UBR4, UBXN6, UGCG, UMODL1, UNC13C, UNC13D, UNC45A, UNC93B1, UPF2, USH2A, USP12, USP47, UTP23, UTS2, UXS1, VAV3, VCAN, VEGFA, VGLL4, VOPP1, VPS18, VPS37B, VSIG2, VSTM1, VTI1A, VWA1, WDFY4, WDR1, WDR27, WDR41, WDR59, WDR64, WDR70, WFIKKN2, WIF1, WIZ, WNT6, WNT7B, WTAP, XIRP1, YIPF2, YJEFN3, YLPM1, YPEL3, YPEL4, YTHDC1, YTHDF2, ZBTB12, ZBTB38, ZBTB47, ZBTB7A, ZC3H18, ZDHHC1, ZDHHC21, ZDHHC7, ZEB2, ZFHX3, ZFHX4, ZFP82, ZFYVE21, ZG16B, ZIC4, ZMAT4, ZMIZ1, ZMYM6, ZNF107, ZNF143, ZNF248, ZNF311, ZNF343, ZNF362, ZNF367, ZNF423, ZNF44, ZNF473, ZNF485, ZNF502, ZNF507, ZNF513, ZNF514, ZNF536, ZNF544, ZNF578, ZNF579, ZNF592, ZNF606, ZNF704, ZNF710, ZNF718, ZNF740, ZNF831, ZNF862, ZNFX1, ZNHIT2, ZNRF2, ZRANB2, ZZEF1
